Paper: PMC12066244 (part 9 of 11)
Gene lists read by software from the paper's tables and supplementary files (Rummagene). Names were converted to human gene symbols, whatever the organism studied; row order is not kept.

Column: FSN3-13-e70239-s001.xlsx-2-Unnamed_505
Genes (11): BAG6, CASP8, CD86, CERS2, CREB5, DTYMK, HSPB7, MIPOL1, SLC1A6, SUCNR1, TMPRSS11D

Column: FSN3-13-e70239-s001.xlsx-2-Unnamed_506
Genes (11): CXCL16, DUSP23, GSTA1, HEATR3, MCL1, MUS81, POU4F3, PPARD, PPCS, PTPN11, XBP1

Column: FSN3-13-e70239-s001.xlsx-2-Unnamed_507
Genes (10): CALM2, CBR4, COL4A2, GAA, JAK2, NECTIN1, PDX1, PSMD13, SDC4, SST

Column: FSN3-13-e70239-s001.xlsx-2-Unnamed_508
Genes (11): BRSK1, CCT8, FBL, FCER2, GPR37L1, IL4, KIT, PCDHGB2, SART1, SCGB1D2, SDC3

Column: FSN3-13-e70239-s001.xlsx-2-Unnamed_509
Genes (11): GDPD2, HSD17B14, LIN7C, MED26, NR3C1, PIM3, PLA2G1B, SLC15A3, SMPD1, TGFB1, TLR4

Column: FSN3-13-e70239-s001.xlsx-2-Unnamed_510
Genes (11): BAG5, CCR5, CLSTN3, DCAF8, DGAT2, FOS, LNPEP, PPP3R1, QPCT, SH2B3, XYLB

Column: FSN3-13-e70239-s001.xlsx-2-Unnamed_511
Genes (11): ACMSD, ALB, ARPC4-TTLL3, CBX6, CNP, DEPP1, MOCS2, STAT5B, SYDE1, TNNI3, UQCRFS1

Column: FSN3-13-e70239-s001.xlsx-2-Unnamed_512
Genes (11): DHDH, EDN3, ELF3, FEV, NTNG1, PLAT, SLC44A1, TGOLN2, TUBB4A, TXNDC2, YARS2

Column: FSN3-13-e70239-s001.xlsx-2-Unnamed_513
Genes (10): ADCY4, BRAP, GCK, HMOX1, MAPRE3, RGL1, RGS12, TTC28, UBIAD1, ZNF738

Column: FSN3-13-e70239-s001.xlsx-2-Unnamed_514
Genes (11): ASB16, ATP6V1C1, CDKN2C, DPM1, FGFR3, GPR45, MMP2, MRPL21, MUL1, PTEN, RLBP1

Column: FSN3-13-e70239-s001.xlsx-2-Unnamed_515
Genes (11): COP1, MANSC1, MED16, OMP, POLR2L, PRDX5, PTS, RAB5A, REG1B, SLC35G3, TNS3

Column: FSN3-13-e70239-s001.xlsx-2-Unnamed_516
Genes (11): ALG10, CA2, CABP1, CCND1, CSF2RB, MC2R, OLR1, OPRL1, PFKM, RHOBTB3, SPO11

Column: FSN3-13-e70239-s001.xlsx-2-Unnamed_517
Genes (10): CASP8, CLEC4E, MC4R, MUSK, NDUFS1, PPARG, SH2D3C, TRIO, WNT9B, ZFAND4

Column: FSN3-13-e70239-s001.xlsx-2-Unnamed_518
Genes (11): ACTL9, ARHGEF12, BEAN1, C8A, CSF2, CSNK2A1, DNAJC1, EP300, HERC2, PRDM10, SGPP2

Column: FSN3-13-e70239-s001.xlsx-2-Unnamed_519
Genes (11): ABCG8, ATF3, CCR5, CMPK2, DNAJB6, IGF2BP3, LAMP1, PCDHGC4, PON1, RPL21, TUBD1

Column: FSN3-13-e70239-s001.xlsx-2-Unnamed_520
Genes (11): CCR10, CKS1B, JUN, PFN2, PNPLA3, PTPN12, RHO, SARDH, TESK2, TRPM7, WDFY2

Column: FSN3-13-e70239-s001.xlsx-2-Unnamed_521
Genes (11): ACTRT3, CASP3, FN1, HOXB4, MEDAG, MTHFD2L, NPB, POTEB2, RASGRP1, SULT2A1, TBL2

Column: FSN3-13-e70239-s001.xlsx-2-Unnamed_522
Genes (10): DLX5, FANCF, GML, MYO3B, RBM23, S1PR4, SLC6A17, THOC3, TUBD1, UCP1

Column: FSN3-13-e70239-s001.xlsx-2-Unnamed_523
Genes (11): CYP7A1, FGFR2, GPI, IL2, MXD1, OPRL1, PCDHA6, PRKCG, RRM1, TYRO3, UPB1

Column: FSN3-13-e70239-s001.xlsx-2-Unnamed_524
Genes (11): ALOX5, ENPP1, FGF10, HS1BP3, IRS1, LEP, LPA, POLR2K, PPARGC1A, TNF, ZFYVE19

Column: FSN3-13-e70239-s001.xlsx-2-Unnamed_525
Genes (11): ATG3, CMA1, ERCC5, GPR101, HAND2, HAS1, MAPK11, MEOX1, MT-CO1, PSMD5, ZNF257

Column: FSN3-13-e70239-s001.xlsx-2-Unnamed_526
Genes (11): ABHD10, AKR1B10, AVPR1B, DOCK1, FRZB, LDHD, OGDH, OPN5, RRAGB, VWF, WARS2

Column: FSN3-13-e70239-s001.xlsx-2-Unnamed_527
Genes (11): ATP2A1, GBA2, GLP2R, H2AC18, H2BC5, HIPK2, PCDHGB7, PSMC6, RELA, WNT10A, ZNF44

Column: FSN3-13-e70239-s001.xlsx-2-Unnamed_528
Genes (11): CSNK2A2, CYP2R1, RASA1, RGS10, RGS4, SCD, SLC10A2, SLC30A10, SLC3A2, UBE2D4, ZNF559-ZNF177

Column: FSN3-13-e70239-s001.xlsx-2-Unnamed_529
Genes (11): EDN1, GLI1, HACL2, LIPA, LIPK, LPA, PRKAA1, RAB41, REEP5, TNFRSF1A, TRIB3

Column: FSN3-13-e70239-s001.xlsx-2-Unnamed_530
Genes (11): ADAMTS3, CCR3, CYP2B6, DCP2, EGFR, FBXL6, MACROH2A1, NSUN4, SIGLEC14, TGM3, UNG

Column: FSN3-13-e70239-s001.xlsx-2-Unnamed_531
Genes (11): AGPAT2, ASIC2, EPO, GGT7, LSG1, MYO5A, NPFFR2, PILRA, RIPK2, TMEM60, UBQLN1

Column: FSN3-13-e70239-s001.xlsx-2-Unnamed_532
Genes (11): APAF1, CD160, CLEC11A, EIF1B, HRH3, MCL1, NR1H2, PIAS3, TFAM, TXNDC9, ZIC2

Column: FSN3-13-e70239-s001.xlsx-2-Unnamed_533
Genes (11): ADGRL3, EDNRB, FSTL1, H3-3A, IRF6, NOVA2, OMG, PABPC1, PYGM, SCARB2, TTC19

Column: FSN3-13-e70239-s001.xlsx-2-Unnamed_534
Genes (11): ATP8A2, ATRX, CNOT2, EXOSC6, GCNA, GLUD2, HSD17B14, ME1, SEC11C, TGM6, ZNF345

Column: FSN3-13-e70239-s001.xlsx-2-Unnamed_535
Genes (11): ARHGDIB, CASP9, FASLG, GPR173, GTPBP6, MYO5C, PRPF3, RPL4, SREBF1, TBL2, TSHZ2

Column: FSN3-13-e70239-s001.xlsx-2-Unnamed_536
Genes (11): ANGEL2, GPR142, HPR, MBTPS1, MROH8, NMB, REG1A, TMPRSS2, TRIB1, XPNPEP2, XPR1

Column: FSN3-13-e70239-s001.xlsx-2-Unnamed_537
Genes (11): ABCB11, BAAT, BDNF, CASP7, CCR3, CDK4, HOOK1, IL2, NOP58, SLC2A9, SVEP1

Column: FSN3-13-e70239-s001.xlsx-2-Unnamed_538
Genes (11): APOE, DERA, EBP, EDF1, FGF10, GABARAPL1, HRH3, ITM2B, MOK, PYGL, ZDHHC3

Column: FSN3-13-e70239-s001.xlsx-2-Unnamed_539
Genes (11): CAMK4, GLS2, HRH2, HSD17B1, IL13, JDP2, MUC16, NHP2, PSMC6, SLC23A3, TSC2

Column: FSN3-13-e70239-s001.xlsx-2-Unnamed_540
Genes (11): FUCA1, KLF6, KNG1, NEU1, NFYA, PPM1L, PRKAB1, PRSS37, PTCH1, SDR16C5, SLC3A2

Column: FSN3-13-e70239-s001.xlsx-2-Unnamed_541
Genes (11): CCL19, CDYL, CFD, COL22A1, GSTZ1, HKDC1, IDH3B, KL, OAS3, PRSS1, TACR3

Column: FSN3-13-e70239-s001.xlsx-2-Unnamed_542
Genes (11): DBH, DECR1, DSG4, ETFDH, FTO, MSH6, PDIA3, SF3B1, TAF2, UROD, ZNF619

Column: FSN3-13-e70239-s001.xlsx-2-Unnamed_543
Genes (11): ACTA1, ADCY2, CDH17, FLT4, HTRA1, MAP4K5, MLYCD, PDILT, RBP2, SLC6A9, UGT1A9

Column: FSN3-13-e70239-s001.xlsx-2-Unnamed_544
Genes (9): ACY1, ADIRF, C2orf81, CFAP161, CNR2, FABP2, GNL1, MEA1, SIK1

Column: FSN3-13-e70239-s001.xlsx-2-Unnamed_545
Genes (11): ASIC4, AVPR1A, DNAJA1, ETFA, FGF5, FTCD, IRAK1BP1, KISS1R, SEMA6D, SLC27A4, TUBB4B

Column: FSN3-13-e70239-s001.xlsx-2-Unnamed_546
Genes (11): BCL2L1, CTR9, EPHA1, GATA4, GPC3, HTR6, MICALL1, NPBWR2, PCDHGA3, PDIA3, PPIL1

Column: FSN3-13-e70239-s001.xlsx-2-Unnamed_547
Genes (11): CSF1R, EPHA2, GZMB, JUN, LIN7A, RBL2, RIPK3, SGSM2, STARD9, STT3B, ZKSCAN7

Column: FSN3-13-e70239-s001.xlsx-2-Unnamed_548
Genes (11): ATP7B, CBR3, CLEC2A, GGT5, INSR, KPNA4, PCNT, PRG2, PTPRB, RANBP6, TRHDE

Column: FSN3-13-e70239-s001.xlsx-2-Unnamed_549
Genes (11): AGT, CD2, ELAVL1, LRBA, NUMBL, PLK5, PPM1A, PRKCA, SEMA3C, TEK, TPP1

Column: FSN3-13-e70239-s001.xlsx-2-Unnamed_550
Genes (11): ANXA5, ARHGEF2, CCKAR, COPS4, CTSA, GPX7, ITGA5, NSUN3, PNMA2, PPL, PSMC4

Column: FSN3-13-e70239-s001.xlsx-2-Unnamed_551
Genes (11): AK8, ATF1, DIAPH2, GABRB2, IL12B, MPO, NUMBL, RCVRN, RTN4, THTPA, TP53

Column: FSN3-13-e70239-s001.xlsx-2-Unnamed_552
Genes (11): ACTB, ARX, KDELR1, OPN1SW, PNP, PPM1D, RAB28, RAB43, RPL27A, SLC2A2, TMCO4

Column: FSN3-13-e70239-s001.xlsx-2-Unnamed_553
Genes (11): BRCA1, GRK6, KCNK16, KLK2, PDX1, PGLS, RBP1, RPS6KA3, TJP2, TP53, TUBB2B

Column: FSN3-13-e70239-s001.xlsx-2-Unnamed_554
Genes (11): ACER3, ADCY3, CERS2, ERCC6L2, F2RL2, HAO1, KDM1B, MYLK4, NUS1, PRSS48, SDAD1

Column: FSN3-13-e70239-s001.xlsx-2-Unnamed_555
Genes (11): CTSG, ERBB2, GCC2, HCAR2, NTN4, PPP2R5E, RIPK1, SDHB, SEMA3E, TTC39C, TUBB3

Column: FSN3-13-e70239-s001.xlsx-2-Unnamed_556
Genes (11): CD79B, CORIN, EIF4A2, GPR22, LPAR5, PBX2, PPARD, PSMB10, TSSK2, USP43, ZKSCAN8

Column: FSN3-13-e70239-s001.xlsx-2-Unnamed_557
Genes (10): ADAM2, CD4, CNR2, GNPNAT1, KCNIP3, MRPL49, MST1, SAG, SDC4, ZNF626

Column: FSN3-13-e70239-s001.xlsx-2-Unnamed_558
Genes (10): ADAMTS9, AGXT2, CHODL, DUSP3, FOXP3, MYO7A, RAC1, SHMT1, TUB, TUBB1

Column: FSN3-13-e70239-s001.xlsx-2-Unnamed_559
Genes (10): CCN2, CDX4, MST1R, MYO1D, PCDHGA10, PGPEP1, PLAT, SLC11A1, SLC13A2, WNT3A

Column: FSN3-13-e70239-s001.xlsx-2-Unnamed_560
Genes (10): CTRL, GALR2, H2BC21, HIBCH, HPD, KIF21A, NFYC, NXT2, TPSAB1, TTK

Column: FSN3-13-e70239-s001.xlsx-2-Unnamed_561
Genes (10): DGAT2, EEFSEC, GSDMA, MGLL, MMP2, NGF, SLC2A1, SLC2A3, TPI1, UCP2

Column: FSN3-13-e70239-s001.xlsx-2-Unnamed_562
Genes (9): CEACAM1, DEPP1, EPN3, GNA14, KISS1, LGALS4, MYO1C, PTGER2, RAD9A

Column: FSN3-13-e70239-s001.xlsx-2-Unnamed_563
Genes (10): CHEK2, DPH6, F2R, GP1BA, HRC, HUNK, IQCF1, NEGR1, WASL, WRN

Column: FSN3-13-e70239-s001.xlsx-2-Unnamed_564
Genes (10): CPT1A, DCK, DUOXA1, FOSL1, GHRL, H2AC20, IL17A, PDGFRA, SLC30A2, TAS2R31

Column: FSN3-13-e70239-s001.xlsx-2-Unnamed_565
Genes (10): BCAT1, CCNB1, ERAP2, FANCM, GRK5, ITIH4, MBTPS1, PLCG1, RXRG, ZFYVE1

Column: FSN3-13-e70239-s001.xlsx-2-Unnamed_566
Genes (10): ABCA7, AIMP1, CLEC19A, CPE, GALK2, INSRR, MMD, PRDM10, TUBB1, ZFP36L2

Column: FSN3-13-e70239-s001.xlsx-2-Unnamed_567
Genes (10): AAAS, CDH6, CSF2, EPHB1, FOXS1, INHBB, PIM2, PSMA6, PTPN18, TAS2R43

Column: FSN3-13-e70239-s001.xlsx-2-Unnamed_568
Genes (10): CLEC6A, CYP27A1, FEN1, FGFR4, LRTOMT, NDC80, NR6A1, PNPLA3, RPS6KB1, VAT1

Column: FSN3-13-e70239-s001.xlsx-2-Unnamed_569
Genes (10): CHRFAM7A, DUSP7, GSN, HLTF, KLF2, LYZ, OPN1LW, SEC61B, TAS2R13, ZNF562

Column: FSN3-13-e70239-s001.xlsx-2-Unnamed_570
Genes (10): ADCY9, ASB11, IGF2R, IL23A, LGSN, PRKCG, RANBP9, RGS9, TAC1, TUBB3

Column: FSN3-13-e70239-s001.xlsx-2-Unnamed_571
Genes (10): GAREM1, GNA11, GSR, HSPB3, INHBC, KRT73, LMAN1L, NR0B2, PRSS33, UFSP2

Column: FSN3-13-e70239-s001.xlsx-2-Unnamed_572
Genes (9): AKR7A3, APOH, EIF4A2, GJC2, LEP, M6PR, PGM2L1, PPARGC1A, STYX

Column: FSN3-13-e70239-s001.xlsx-2-Unnamed_573
Genes (10): ACSBG1, ANXA7, DORIP1, EYA2, GRIK1, INA, LMNB1, RAD51, TGFB2, VWA1

Column: FSN3-13-e70239-s001.xlsx-2-Unnamed_574
Genes (10): FGD1, FIG4, ING3, LOC102724197, ODAD1, ODAD2, PMCH, SRPK2, TBC1D4, UCK2

Column: FSN3-13-e70239-s001.xlsx-2-Unnamed_575
Genes (10): CBR4, DNMT3A, DUSP12, DUSP19, LDHA, NR1H4, PGGHG, PLAU, TSSK4, UBB

Column: FSN3-13-e70239-s001.xlsx-2-Unnamed_576
Genes (10): ACOT7, CHPF, DYNC2H1, HSD17B1, IRAK2, MST1, MYO10, PCDHB14, PDGFRA, TRIM63

Column: FSN3-13-e70239-s001.xlsx-2-Unnamed_577
Genes (10): ACTR1B, C1QB, CASP8, CDH20, CHDH, CYP11B1, GDPD1, GPR150, HSP90AA1, KYAT3

Column: FSN3-13-e70239-s001.xlsx-2-Unnamed_578
Genes (10): ATP1A4, COMMD1, DLX1, HK3, LYN, PORCN, PRSS8, SCAND3, SEPSECS, WNT3

Column: FSN3-13-e70239-s001.xlsx-2-Unnamed_579
Genes (9): ANO6, GLS2, LIMK1, PCSK4, PFKM, RHO, SHC1, TGFB1, TMEM135

Column: FSN3-13-e70239-s001.xlsx-2-Unnamed_580
Genes (9): ARL17A, CALR, CASP3, IDH3B, PRDM9, PSME1, SDC2, SIGLEC9, TRMT61B

Column: FSN3-13-e70239-s001.xlsx-2-Unnamed_581
Genes (9): AGPAT2, AVP, CTRB1, CUX2, EPHB2, ERCC5, GALNT7, HNMT, LEMD2

Column: FSN3-13-e70239-s001.xlsx-2-Unnamed_582
Genes (9): AFG3L2, ATM, AWAT2, CEP135, CLEC2L, DIAPH1, DRD5, TGFBR3, ZNF281

Column: FSN3-13-e70239-s001.xlsx-2-Unnamed_583
Genes (9): APEX1, C1QA, ECE2, INPP5E, PIGG, PRSS38, PTGER4, S100A1, SLC26A5

Column: FSN3-13-e70239-s001.xlsx-2-Unnamed_584
Genes (9): BAX, DSG3, ENTPD2, HAS2, HPD, PEX11A, PLK1, SCARB2, SIAE

Column: FSN3-13-e70239-s001.xlsx-2-Unnamed_585
Genes (9): ALG11, BCL2L1, CDC14A, CREB1, ERAL1, MFRP, MSR1, PRDX6, PSKH2

Column: FSN3-13-e70239-s001.xlsx-2-Unnamed_586
Genes (9): AKAP9, CDH15, GEM, KAT8, METTL27, MLKL, PLGLB2, TAT, TRPV1

Column: FSN3-13-e70239-s001.xlsx-2-Unnamed_587
Genes (9): ASPH, CAD, ECHDC2, EGF, FNIP2, GJA1, MASP2, RGS20, SPN

Column: FSN3-13-e70239-s001.xlsx-2-Unnamed_588
Genes (9): ADRB1, AOPEP, CBX3, CBX6, CRYGD, GOT1, PDCD6, SLC9C2, THBS4

Column: FSN3-13-e70239-s001.xlsx-2-Unnamed_589
Genes (9): ANPEP, CAV2, CNDP2, EPC2, GLUD1, MCAT, OSGIN2, PCDHB12, TMEM97

Column: FSN3-13-e70239-s001.xlsx-2-Unnamed_590
Genes (9): ACE, CDKN2C, CERS5, CHD5, CLEC4E, HOXC5, OGG1, PSMD3, TSC2

Column: FSN3-13-e70239-s001.xlsx-2-Unnamed_591
Genes (9): ARL5A, CA2, KYAT3, LIM2, MYO5B, OLR1, PGLYRP4, PRG3, XPNPEP1

Column: FSN3-13-e70239-s001.xlsx-2-Unnamed_592
Genes (9): APPL1, ATP1B3, BMP5, CDH1, CYP2S1, LY75-CD302, ODC1, RAB1A, STX1B

Column: FSN3-13-e70239-s001.xlsx-2-Unnamed_593
Genes (9): ACTA1, CSNK1A1L, CYP51A1, EFNA2, GADL1, PTCH1, SDHB, TBXA2R, TOP1

Column: FSN3-13-e70239-s001.xlsx-2-Unnamed_594
Genes (9): FABP4, FOXO1, GAPDH, IGLL5, KRAS, MC1R, NFYB, PSMA3, VDAC1

Column: FSN3-13-e70239-s001.xlsx-2-Unnamed_595
Genes (9): ACADSB, ATIC, CHRNA4, FGF2, OAT, ORM2, PPP1CA, SLC2A5, UEVLD

Column: FSN3-13-e70239-s001.xlsx-2-Unnamed_596
Genes (9): ABCA1, ACTL6A, ARR3, CDC14A, CLK3, EBF3, PTGES, TPP1, ZKSCAN7

Column: FSN3-13-e70239-s001.xlsx-2-Unnamed_597
Genes (9): FCGRT, GPX7, IFNA1, KMT2A, MAPK1, MYO1G, RPE, SHMT1, SPTLC3

Column: FSN3-13-e70239-s001.xlsx-2-Unnamed_598
Genes (9): DSG1, GPX4, HIVEP1, MBL2, MPO, PDGFRB, PTPRK, SERHL2, SLC5A8

Column: FSN3-13-e70239-s001.xlsx-2-Unnamed_599
Genes (9): CYP2C9, FAAH2, FEM1B, GPM6A, HOXA4, MSTN, NPS, PCK2, PYGB

Column: FSN3-13-e70239-s001.xlsx-2-Unnamed_600
Genes (9): CNTLN, CPO, CXCR4, MAPK12, NTRK1, RBP1, SNW1, TNNT1, TXN2

Column: FSN3-13-e70239-s001.xlsx-2-Unnamed_601
Genes (8): C2orf72, FOXO1, GLP2R, KCNC3, POLD3, SCN9A, SSH1, ZNF44

Column: FSN3-13-e70239-s001.xlsx-2-Unnamed_602
Genes (9): AGO2, CD44, CD79A, DUT, FOXG1, LIPA, PFKL, PSMD1, TENT5C

Column: FSN3-13-e70239-s001.xlsx-2-Unnamed_603
Genes (9): BCL11B, CCDC88A, CTRL, GAB1, KCNA3, PPP4C, PRKAA1, SELE, UNG

Column: FSN3-13-e70239-s001.xlsx-2-Unnamed_604
Genes (9): C1orf216, DGAT2, GPR83, MRPL9, MYO7A, NEDD8, SLC13A5, TRH, ZIC2

Column: FSN3-13-e70239-s001.xlsx-2-Unnamed_605
Genes (9): AASS, DSC2, EGFR, FAS, MEGF9, MYOD1, PPP2CB, PRSS54, TNFRSF19

Column: FSN3-13-e70239-s001.xlsx-2-Unnamed_606
Genes (9): ABRAXAS1, ANGPTL4, APOE, CCL7, DHODH, IYD, MBOAT1, PAH, VPS33B

Column: FSN3-13-e70239-s001.xlsx-2-Unnamed_607
Genes (9): ABCG1, ATP5PO, CCKAR, EIF4A1, KLF6, LCP2, MARCKSL1, MDH2, MMP14

Column: FSN3-13-e70239-s001.xlsx-2-Unnamed_608
Genes (9): AMPD1, BLM, EEA1, EIF2B1, MSC, RIGI, SDC3, SOS2, TPP2

Column: FSN3-13-e70239-s001.xlsx-2-Unnamed_609
Genes (9): ABL2, CAPN8, DHH, GCKR, GSTZ1, PLS3, SEC61A2, SLC7A2, TMX3

Column: FSN3-13-e70239-s001.xlsx-2-Unnamed_610
Genes (9): DECR1, DLX1, FAM13A, MGLL, MYH7, P2RY1, PCSK5, RXRG, VPS53

Column: FSN3-13-e70239-s001.xlsx-2-Unnamed_611
Genes (9): ACY1, COIL, CTSH, KLK3, LCK, NUDT5, PCDHB5, PRMT7, SPIB

Column: FSN3-13-e70239-s001.xlsx-2-Unnamed_612
Genes (9): EIF4A1, HPX, KLRG1, PCBP3, PRDM10, RUSC1, SLC44A1, TAC4, TIMP1

Column: FSN3-13-e70239-s001.xlsx-2-Unnamed_613
Genes (9): CPT1A, HTR2C, IFT172, OPN1MW2, PINX1, PSMB1, RELA, SEMA3G, TNF

Column: FSN3-13-e70239-s001.xlsx-2-Unnamed_614
Genes (9): EIF1, FZD2, LPXN, MYO1E, NR5A2, RELB, RGS4, STYX, SVEP1

Column: FSN3-13-e70239-s001.xlsx-2-Unnamed_615
Genes (9): ACBD3, AMZ1, G6PC1, LEPROTL1, LIPH, MED18, NTSR2, RAD51, VCAN

Column: FSN3-13-e70239-s001.xlsx-2-Unnamed_616
Genes (9): AGRP, ALDH1A3, CBR1, CYCS, HKDC1, ITGA2B, MICALL2, PLS1, ZNF516

Column: FSN3-13-e70239-s001.xlsx-2-Unnamed_617
Genes (9): AGBL3, BHMT, HSPB3, NEUROD1, PPIG, SIRT1, SLC6A13, SMAD3, TFF1

Column: FSN3-13-e70239-s001.xlsx-2-Unnamed_618
Genes (9): CBR4, FYN, GSX2, HSD17B11, MYH15, NEFH, OSBP2, PSMB11, UBE3D

Column: FSN3-13-e70239-s001.xlsx-2-Unnamed_619
Genes (9): CELSR2, GDPD1, GNA13, JUN, LOC102724197, POLI, PTPRN, TP53, VIL1

Column: FSN3-13-e70239-s001.xlsx-2-Unnamed_620
Genes (9): ACTR2, APOC3, CARTPT, DARS1, GPC4, IKBKB, PBRM1, SST, TGFB1

Column: FSN3-13-e70239-s001.xlsx-2-Unnamed_621
Genes (9): CCT6A, KDM1B, LDHA, MC3R, NGFR, PMP2, STXBP3, UBB, ZNF652

Column: FSN3-13-e70239-s001.xlsx-2-Unnamed_622
Genes (9): CHD3, GNG13, GSTK1, GUCY2F, H2BC5, KRT74, MELTF, PSMC6, RAC1

Column: FSN3-13-e70239-s001.xlsx-2-Unnamed_623
Genes (8): CD180, DUSP21, GSK3A, ITGA2, KRT71, SDHC, SORD, ZNF790

Column: FSN3-13-e70239-s001.xlsx-2-Unnamed_624
Genes (9): BATF2, CAV1, CDH5, HTR7, NEU4, PSME4, RPS27A, TALDO1, TRMT9B

Column: FSN3-13-e70239-s001.xlsx-2-Unnamed_625
Genes (9): ADAM17, APOH, FAM3B, GGCT, H2AC20, KITLG, MMP10, PXDNL, RAD23A

Column: FSN3-13-e70239-s001.xlsx-2-Unnamed_626
Genes (9): ACTB, ALDH1A2, BCKDHA, CD40LG, IDH2, MPEG1, NR1I2, PSMD13, SFTPA1

Column: FSN3-13-e70239-s001.xlsx-2-Unnamed_627
Genes (8): ALG2, CSHL1, CSK, KLK7, NUDT6, PEX16, PFKP, UBA6

Column: FSN3-13-e70239-s001.xlsx-2-Unnamed_628
Genes (9): DUSP2, IFIT1B, MPP3, MYH7B, NCOA3, PPP3CB, PTPN6, RANBP2, RPL7

Column: FSN3-13-e70239-s001.xlsx-2-Unnamed_629
Genes (9): ADRB3, CALM2, DISP1, DNASE2B, IFNB1, MAP2K6, MAPRE2, NRAS, P4HTM

Column: FSN3-13-e70239-s001.xlsx-2-Unnamed_630
Genes (9): CHODL, FABP4, GALNT10, IL18, IL7R, PLD2, PSMA7, SCARB2, ZNF468

Column: FSN3-13-e70239-s001.xlsx-2-Unnamed_631
Genes (9): ADSS2, CPB2, HSP90AA1, LIN7B, PCDHGA11, PCDHGB7, SLC2A1, TYMS, XBP1

Column: FSN3-13-e70239-s001.xlsx-2-Unnamed_632
Genes (9): EIF2AK4, MYH4, NME2, OXT, PROK1, PUS1, SEMA3F, TAAR6, VSIG2

Column: FSN3-13-e70239-s001.xlsx-2-Unnamed_633
Genes (9): ALDH3A2, CAV3, HMOX1, KLF2, NOS3, PHOX2B, PSME4, STK11, WNT9A

Column: FSN3-13-e70239-s001.xlsx-2-Unnamed_634
Genes (9): ARHGAP19, CLPP, DPYD, ENPEP, EXOSC5, GCGR, HMCN1, SERPINE1, ZNF774

Column: FSN3-13-e70239-s001.xlsx-2-Unnamed_635
Genes (9): ACTR3, BGN, DDIT4, H2AB2, MAP3K9, SLC17A7, TSC2, UROD, ZNF792

Column: FSN3-13-e70239-s001.xlsx-2-Unnamed_636
Genes (9): CANX, CTDSP1, KCNG1, MAP2K3, OPRM1, RIPK2, SLC25A45, VAT1L, WNT4

Column: FSN3-13-e70239-s001.xlsx-2-Unnamed_637
Genes (9): CPB2, GLUL, GYS2, IAPP, KIAA0753, LIPE, MT-ND2, NAA11, SDC2

Column: FSN3-13-e70239-s001.xlsx-2-Unnamed_638
Genes (9): ACTA1, AVP, ERBB4, HTR4, N4BP2L1, PDGFRA, PYGM, TMEM131L, VARS1

Column: FSN3-13-e70239-s001.xlsx-2-Unnamed_639
Genes (9): G2E3, GYPC, HOXC6, KIT, LAD1, LEFTY1, MAGT1, MCPH1, MDH1

Column: FSN3-13-e70239-s001.xlsx-2-Unnamed_640
Genes (9): CSF1, EPHA7, GNRH2, IGF1R, MED26, PGR, SNAI1, UNG, VIPR1

Column: FSN3-13-e70239-s001.xlsx-2-Unnamed_641
Genes (9): ALPG, ASPA, MYO6, NBN, NCF1, PDX1, REEP3, S100A9, TLR4

Column: FSN3-13-e70239-s001.xlsx-2-Unnamed_642
Genes (9): HNF4G, IL22RA1, LAT, NAAA, PCBP1, SERPINB9, SFTPA2, SLC6A1, TNFRSF1B

Column: FSN3-13-e70239-s001.xlsx-2-Unnamed_643
Genes (9): ACSS3, ANKRD22, CLEC6A, DUSP9, MT-CO2, PAX1, SFTPD, TUBB4A, TXNRD2

Column: FSN3-13-e70239-s001.xlsx-2-Unnamed_644
Genes (9): CD8B, CREB1, CTSG, EPHB1, GPC2, H2BC12, PMM1, PPP3CA, TNK2

Column: FSN3-13-e70239-s001.xlsx-2-Unnamed_645
Genes (9): ATP2A1, DESI2, GNAT3, GRHL1, IDE, LGALS13, LYZ, PCDH18, TUBAL3

Column: FSN3-13-e70239-s001.xlsx-2-Unnamed_646
Genes (9): BSND, F2, FABP6, LIG3, MED16, NUCLEOLIN, SLC5A11, UGT3A2, ZNF627

Column: FSN3-13-e70239-s001.xlsx-2-Unnamed_647
Genes (9): ALDH1B1, ATM, DRD4, GSTA2, H2AC25, LRP8, MAPK3, PRG2, SERPINE2

Column: FSN3-13-e70239-s001.xlsx-2-Unnamed_648
Genes (8): AARS2, GLG1, HSD17B1, OLR1, PPID, RRAGA, SBDS, ZFYVE16

Column: FSN3-13-e70239-s001.xlsx-2-Unnamed_649
Genes (8): GPR183, GPX7, GSTZ1, KCNK18, MCCC1, NTSR1, SCD5, UGT2B7

Column: FSN3-13-e70239-s001.xlsx-2-Unnamed_650
Genes (9): APOB, CASP3, CHDH, GGPS1, MIF, MPO, OSBP, PPIE, RPSA

Column: FSN3-13-e70239-s001.xlsx-2-Unnamed_651
Genes (9): ADAT2, AIM2, CHD4, DSTYK, DTX3L, PSKH2, TBXA2R, TRIB2, VCL

Column: FSN3-13-e70239-s001.xlsx-2-Unnamed_652
Genes (9): ATP8B2, DDX4, GTF2E1, LYSMD2, PCDHB14, PDIA3, PRSS58, PSMD12, RXFP4

Column: FSN3-13-e70239-s001.xlsx-2-Unnamed_653
Genes (9): BACE1, CFI, ERCC6L, FUCA2, HINT1, MBTPS2, SLX4IP, SNAI1, UGCG

Column: FSN3-13-e70239-s001.xlsx-2-Unnamed_654
Genes (8): CD79A, DNM1, FUT8, HK3, IL5, MRPL39, SND1, ZNF513

Column: FSN3-13-e70239-s001.xlsx-2-Unnamed_655
Genes (9): ACKR3, AGBL5, CD81, DECR1, DHODH, GAK, KIFC2, MAP3K5, TRIB1

Column: FSN3-13-e70239-s001.xlsx-2-Unnamed_656
Genes (9): CBLC, FZD10, GPX4, HNRNPH1, HSP90B1, KAT5, KLRG1, PFKM, TRIM67

Column: FSN3-13-e70239-s001.xlsx-2-Unnamed_657
Genes (9): ANK1, APBA3, CHI3L1, GFUS, KYAT3, NPS, NUP98, PARG, TRAPPC6A

Column: FSN3-13-e70239-s001.xlsx-2-Unnamed_658
Genes (9): ADGRE1, AOC3, CXCR4, HDAC2, KLRF2, REG3G, ST14, TBX10, TUBA1C

Column: FSN3-13-e70239-s001.xlsx-2-Unnamed_659
Genes (9): ANGEL1, ITK, LACTBL1, MAP3K11, MBOAT2, MYLK3, PAPOLB, TRMT61B, VWF

Column: FSN3-13-e70239-s001.xlsx-2-Unnamed_660
Genes (9): APOL2, CLEC2L, CNIH2, ERP27, GANC, HSD17B11, MAPK6, NUP210, TIMP1

Column: FSN3-13-e70239-s001.xlsx-2-Unnamed_661
Genes (9): GLA, MICU1, NRIP2, PIGT, RBP2, RNPEPL1, RPS3A, SLC6A4, TP53

Column: FSN3-13-e70239-s001.xlsx-2-Unnamed_662
Genes (9): AMY1C, ATP5F1C, CAD, CHRNB3, EGFR, H2BW2, NAPRT, SMARCD3, WRN

Column: FSN3-13-e70239-s001.xlsx-2-Unnamed_663
Genes (9): ADCY6, CCDC92, DUSP18, ERBB2, FOXP3, PCSK7, PHOX2A, PVALB, SELL

Column: FSN3-13-e70239-s001.xlsx-2-Unnamed_664
Genes (8): BMP3, CDC14A, CTNNB1, EXOC4, FCER2, KLF4, KLK3, MYO3A

Column: FSN3-13-e70239-s001.xlsx-2-Unnamed_665
Genes (9): ANGPTL4, CAGE1, CHKB, FANCL, PIM3, SLC4A7, TATDN3, TUBA8, ZNF292

Column: FSN3-13-e70239-s001.xlsx-2-Unnamed_666
Genes (8): ARHGDIA, AVPR1A, BMP6, DGAT2, PP2D1, RFXAP, SIGLEC8, TRH

Column: FSN3-13-e70239-s001.xlsx-2-Unnamed_667
Genes (8): ABCG1, AGT, ANKRD63, KDM1B, MINDY1, NFIL3, NUP133, PSMD14

Column: FSN3-13-e70239-s001.xlsx-2-Unnamed_668
Genes (9): ATP6V1E2, CERS5, CSF1R, CYP17A1, FOSB, MGAM, MPI, MYH1, PPIG

Column: FSN3-13-e70239-s001.xlsx-2-Unnamed_669
Genes (9): CFTR, EDNRB, ITGAM, MMAB, MYL5, PCDHB5, PGK1, SDC3, TPI1

Column: FSN3-13-e70239-s001.xlsx-2-Unnamed_670
Genes (9): AGPS, COL7A1, CPO, DHFR, DHH, KPNA1, MAOB, PRKCE, ZAP70

Column: FSN3-13-e70239-s001.xlsx-2-Unnamed_671
Genes (9): ATF4, CLEC7A, GLUD2, HAAO, KCNJ3, PHLDA1, RCVRN, RELA, ZFP91

Column: FSN3-13-e70239-s001.xlsx-2-Unnamed_672
Genes (8): AKR1C2, FOXO1, IGF2R, INHA, MYO5C, P2RY1, PRG3, SOCS1

Column: FSN3-13-e70239-s001.xlsx-2-Unnamed_673
Genes (8): ALDH1A2, CDC73, FOS, HLTF, OSGEPL1, PKDCC, PTCH1, TADA3

Column: FSN3-13-e70239-s001.xlsx-2-Unnamed_674
Genes (9): CD44, CDH16, CPA4, ENO1, LCK, LY75-CD302, PGD, PSMA1, SLC16A4

Column: FSN3-13-e70239-s001.xlsx-2-Unnamed_675
Genes (9): CDC27, ENO3, IL10, NMUR1, PLEKHH1, POTEJ, TMEM147, TUBA4A, TYRP1

Column: FSN3-13-e70239-s001.xlsx-2-Unnamed_676
Genes (9): AVPR1B, CISH, GZMM, IER3IP1, NUS1, PTPN23, PTPRK, SLC6A3, THYN1

Column: FSN3-13-e70239-s001.xlsx-2-Unnamed_677
Genes (9): ANKRD66, APBA3, CDK1, CREM, GAPDH, LOC102724197, SLC10A1, SNRPA, TEK

Column: FSN3-13-e70239-s001.xlsx-2-Unnamed_678
Genes (9): ABHD4, HYAL1, LDHA, MED30, MLNR, RPS12, SIRT1, TTLL2, UNC13A

Column: FSN3-13-e70239-s001.xlsx-2-Unnamed_679
Genes (9): CTSC, CTSS, FYN, PCSK1N, POLR3K, RBKS, RPH3AL, SATB1, TRIB3

Column: FSN3-13-e70239-s001.xlsx-2-Unnamed_680
Genes (9): AARS1, AKR7A2, CELA3A, DUSP29, LAMP1, LIFR, MGAT3, OVGP1, TBC1D1

Column: FSN3-13-e70239-s001.xlsx-2-Unnamed_681
Genes (9): CD40LG, FBXL20, GDNF, JUN, KPNA3, MTOR, PNP, SSH1, YY1

Column: FSN3-13-e70239-s001.xlsx-2-Unnamed_682
Genes (9): BCHE, DSG2, EFNB1, HGS, KISS1, RHOA, RRP15, SRPRA, TDG

Column: FSN3-13-e70239-s001.xlsx-2-Unnamed_683
Genes (9): APOC3, GNAQ, KCNAB2, MAPK1, PLA2G15, RANBP2, SLC5A12, TENT5A, TIMM10

Column: FSN3-13-e70239-s001.xlsx-2-Unnamed_684
Genes (9): ACTR3B, APPBP2, F2R, HS3ST3A1, KCNB1, PCDHA8, PIDD1, SCARB2, TRAPPC11

Column: FSN3-13-e70239-s001.xlsx-2-Unnamed_685
Genes (9): ACTA1, ANXA5, ATP11C, MAP3K3, P4HB, PPP5C, SNAP25, SRSF1, ZBTB14

Column: FSN3-13-e70239-s001.xlsx-2-Unnamed_686
Genes (9): ABCD4, ABCF1, ENOSF1, GPX1, H2AC7, IL18, OR13H1, ORM2, SLC9A6

Column: FSN3-13-e70239-s001.xlsx-2-Unnamed_687
Genes (9): ABL2, ACTB, DAPK2, PCDH18, PGAM2, RILPL2, YARS1, ZFYVE1, ZNF75D

Column: FSN3-13-e70239-s001.xlsx-2-Unnamed_688
Genes (9): ALPP, BMAL2, CS, CSK, HOXD4, KLHL34, LIG3, MDH2, PSMD8

Column: FSN3-13-e70239-s001.xlsx-2-Unnamed_689
Genes (8): CAVIN1, DUSP1, GPR151, HEXA, HSP90AA1, NOTCH2, PLD1, RPS6KA3

Column: FSN3-13-e70239-s001.xlsx-2-Unnamed_690
Genes (9): ACTR1B, ARFGEF1, CAPG, INSRR, PNCK, PTPN1, SCGN, SYT11, XBP1

Column: FSN3-13-e70239-s001.xlsx-2-Unnamed_691
Genes (9): APOC2, CD79A, DPYD, FGFR1, IFNA14, MSH6, PGPEP1, PUM1, TMTC3

Column: FSN3-13-e70239-s001.xlsx-2-Unnamed_692
Genes (9): BMP7, CABS1, DPH3, GPR22, GPX3, MYO18A, PAFAH1B2, SEMA5A, WNT9A

Column: FSN3-13-e70239-s001.xlsx-2-Unnamed_693
Genes (9): ARL14, FGF6, HSD17B10, METTL21C, PCDHGC5, PCSK4, PIM2, SERPINE1, SH3YL1

Column: FSN3-13-e70239-s001.xlsx-2-Unnamed_694
Genes (9): ACHE, AMY1A, CANX, EIF4A1, EXOSC8, NUP107, NXF3, PLG, TNF

Column: FSN3-13-e70239-s001.xlsx-2-Unnamed_695
Genes (9): ACSL5, B4GALT7, KATNBL1, LPL, LYZ, MYO18B, PCDHGC3, STOML2, TMX3

Column: FSN3-13-e70239-s001.xlsx-2-Unnamed_696
Genes (9): ARL4D, JAK1, MRPL27, NAGA, OXSM, PGK1, PRDX2, SCLY, SLC15A4

Column: FSN3-13-e70239-s001.xlsx-2-Unnamed_697
Genes (9): ACTR3C, CDK2, G0S2, GNPTAB, IDH3G, LIPE, LMAN1, MRTO4, SENP7

Column: FSN3-13-e70239-s001.xlsx-2-Unnamed_698
Genes (8): AGPAT5, ALKAL2, CDH16, KIT, LTF, PCDHB3, SLC11A1, TYROBP

Column: FSN3-13-e70239-s001.xlsx-2-Unnamed_699
Genes (9): GRPEL1, HGD, JAK2, KDM6A, LGSN, LHPP, NECTIN1, STXBP1, TGOLN2

Column: FSN3-13-e70239-s001.xlsx-2-Unnamed_700
Genes (9): CTSE, CYCS, DCLRE1B, GPD1L, LONRF1, MYO6, RET, SMC2, TNS1

Column: FSN3-13-e70239-s001.xlsx-2-Unnamed_701
Genes (9): AMY2B, ATP8B4, CACNA1H, CBR4, CYC1, GOLM2, HBB, SMG9, STAT6

Column: FSN3-13-e70239-s001.xlsx-2-Unnamed_702
Genes (9): C19orf25, GALC, GNL3L, HNRNPK, INHBB, KLF11, MAP3K20, NMNAT1, SLC5A9

Column: FSN3-13-e70239-s001.xlsx-2-Unnamed_703
Genes (9): ACR, CHMP3, COQ10A, COXFA4L3, EGF, KARS1, LIN7C, MYH4, PSMC1

Column: FSN3-13-e70239-s001.xlsx-2-Unnamed_704
Genes (9): CCND2, CTSK, GMFG, GPC2, MCEE, MTR, SH2B3, SLC2A10, TEK

Column: FSN3-13-e70239-s001.xlsx-2-Unnamed_705
Genes (9): CNDP2, HPS3, IGDCC3, IL11, MAP2, MPP3, NAPA, NTRK3, TNFRSF1B

Column: FSN3-13-e70239-s001.xlsx-2-Unnamed_706
Genes (9): CANX, EDN2, PEX39, PHGDH, SOCS3, TUBG2, TXNRD2, WNK2, ZBTB3

Column: FSN3-13-e70239-s001.xlsx-2-Unnamed_707
Genes (9): CDC42BPB, CDK2, CREB1, CX3CL1, H2AC12, NCKAP1, PPA1, RFC5, TFF1

Column: FSN3-13-e70239-s001.xlsx-2-Unnamed_708
Genes (9): ACO1, DNAJB1, EIF2AK2, GPX2, KEL, PCDHB3, TAAR8, TUBB2B, ZKSCAN1

Column: FSN3-13-e70239-s001.xlsx-2-Unnamed_709
Genes (9): ATP6V1A, H2BC18, ITGAL, L3MBTL1, NECTIN1, PBRM1, PMP2, TM7SF2, TMEM14A

Column: FSN3-13-e70239-s001.xlsx-2-Unnamed_710
Genes (9): CD80, CHL1, CRBN, GIPR, LGALS2, MED10, NTS, PSEN1, ROCK1

Column: FSN3-13-e70239-s001.xlsx-2-Unnamed_711
Genes (9): ADORA3, CDH1, CIP2A, FNTB, IL1RN, LVRN, SEMA7A, THY1, ZNF652

Column: FSN3-13-e70239-s001.xlsx-2-Unnamed_712
Genes (8): ACTC1, AIRE, CBX5, KRAS, LRP8, NCF1, SCD, ZNF106

Column: FSN3-13-e70239-s001.xlsx-2-Unnamed_713
Genes (8): COL14A1, KLK1, MLX, MMP3, NOCT, PLAU, RGL1, TTC7B

Column: FSN3-13-e70239-s001.xlsx-2-Unnamed_714
Genes (8): CHDH, DUSP23, FGFR3, GUSB, KRT71, MATK, PSMD4, S100A12

Column: FSN3-13-e70239-s001.xlsx-2-Unnamed_715
Genes (8): DCLRE1C, EXT1, LIPJ, PDHX, PRLHR, SALL1, SQLE, TNFRSF1B

Column: FSN3-13-e70239-s001.xlsx-2-Unnamed_716
Genes (8): COL6A3, H2AC1, IDH3A, LHX9, OPN3, PFKP, SORT1, TSPYL4

Column: FSN3-13-e70239-s001.xlsx-2-Unnamed_717
Genes (7): AIM2, DUSP18, PPP3CB, RAB1A, TFRC, TMT1B, TNNT1

Column: FSN3-13-e70239-s001.xlsx-2-Unnamed_718
Genes (8): CALM2, CDC14A, CR1, KCNQ5, OPRK1, SFTPA1, SPC25, TRIM9

Column: FSN3-13-e70239-s001.xlsx-2-Unnamed_719
Genes (8): CCDC69, DNAJC17, GPR37L1, GPX4, HTR2B, MCAT, SLC9A1, TLR9

Column: FSN3-13-e70239-s001.xlsx-2-Unnamed_720
Genes (8): ADK, CDH9, CYP2B6, HNF4A, OLR1, PERP, PGRMC1, ZNF468

Column: FSN3-13-e70239-s001.xlsx-2-Unnamed_721
Genes (8): BMP10, CMA1, CPB2, FBP2, MAP7D1, NPR1, OSBP, TRIO
